Paper: PMC4946092
Source: Rummagene, which extracts columns of genes from supplementary tables. Genes are given as human symbols even where the study used another organism, and not in the table's order.

Column: 12885_2016_2522_MOESM2_ESM.docx-0-Gene
Genes (6): IGF1, IGF1R, IGF2, IGF2R, IGFBP3, INSR
